Paper: PMC11660338
Source: Rummagene, which extracts columns of genes from supplementary tables. Genes are given as human symbols even where the study used another organism, and not in the table's order.

Column: jitc-12-12-s001.pdf-3-Gene1
Genes (5): BRAF, FLT1, MUC16, RET, TP53

Column: jitc-12-12-s001.pdf-4-CUX1
Genes (12): ARID2, CUX1, FAT1, FLT1, GNAS, GRIN2A, KMT2C, MUC16, NF1, RB1, TLR4, TSHZ3

Column: jitc-12-12-s001.pdf-4-ATR
Genes (12): ATR, BRIP1, CREBBP, FGFR3, FLT1, KMT2D, KRAS, NAV3, NTRK3, PTPRT, RBM10, RET

Column: jitc-12-12-s001.pdf-5-GNAS
Genes (10): APC, ARID1A, KEAP1, MUC16, NAV3, NTRK3, RB1, RET, SETBP1, TSHZ3

Column: jitc-12-12-s001.pdf-5-TLR4
Genes (12): CREBBP, FLT1, GRIN2A, KDR, KMT2C, KRAS, LRRK2, MGA, MUC16, POLQ, SETBP1, TP53

Column: jitc-12-12-s001.pdf-6-KMT2D
Genes (12): ARID1A, BACH2, CUX1, GLI1, GRIN2A, KMT2D, NAV3, PIK3CG, RELN, RET, TP53, TSHZ3

Column: jitc-12-12-s001.pdf-6-GRIN2A
Genes (10): FAT1, FGFR3, FLT1, GNAS, KDR, MGA, MUC16, PTPRD, PTPRT, TP53

Column: jitc-12-12-s001.pdf-7-ATR
Genes (11): CREBBP, EPPK1, GRIN2A, KDR, KMT2D, NAV3, PIK3CA, PTPRT, RB1, RET, SETBP1

Column: jitc-12-12-s001.pdf-7-RBM10
Genes (12): ATR, FAT1, GLI1, KMT2D, LRRK2, NF1, NTRK3, RB1, RBM10, TLR4, TP53, TSHZ3

Column: jitc-12-12-s001.pdf-8-BACH2
Genes (14): APC, BRAF, BRIP1, CREBBP, FGFR3, FLT1, GRIN2A, MET, MGA, NF1, NTRK3, PAK5, PTPRD, SETBP1

Column: jitc-12-12-s001.pdf-8-RET
Genes (10): ATM, EPPK1, FLT1, GRIN2A, KDR, KMT2C, KRAS, MGA, RELN, TP53

Column: jitc-12-12-s001.pdf-9-KMT2D
Genes (10): ATM, ATR, CDKN2A, CUX1, MET, NAV3, PAK5, RBM10, RET, TSHZ3

Column: jitc-12-12-s001.pdf-9-CUX1
Genes (10): ARID1A, CDKN2A, CREBBP, FGFR3, FLT1, GRIN2A, MGA, MUC16, PIK3CG, PTPRT

Column: jitc-12-12-s001.pdf-10-CUX1
Genes (12): BACH2, BRAF, CDKN2A, GNAS, KDR, KRAS, LRRK2, MUC16, PIK3CA, POLQ, PTPRT, RET

Column: jitc-12-12-s001.pdf-10-FAT1
Genes (13): BRIP1, EGFR, FGFR3, FLT1, MGA, NF1, PTPRD, RB1, RELN, SMARCA4, TLR4, TP53, ZFHX3

Column: jitc-12-12-s001.pdf-11-MUC16
Genes (10): ATR, BRAF, CUX1, GLI1, MET, MUC16, NTRK3, PAK5, RET, SETBP1

Column: jitc-12-12-s001.pdf-11-PIK3CG
Genes (11): BRAF, CDKN2A, CREBBP, FLT1, GLI1, KDR, KRAS, LRRK2, RELN, SMARCA4, ZFHX3

Column: jitc-12-12-s001.pdf-12-BRIP1
Genes (11): APC, ATM, FLT1, GRIN2A, KMT2C, KMT2D, LRRK2, NF1, PTPRD, RB1, TLR4

Column: jitc-12-12-s001.pdf-12-KEAP1
Genes (12): BACH2, CDKN2A, EGFR, KMT2D, MGA, MUC16, NTRK3, POLQ, PTPRT, RB1, RELN, TLR4

Column: jitc-12-12-s001.pdf-13-TP53
Genes (14): ARID2, BRAF, CDKN2A, EPPK1, FGFR3, FLT1, GRIN2A, KDR, LRRK2, MGA, RELN, RET, TLR4, ZFHX3

Column: jitc-12-12-s001.pdf-13-POLQ
Genes (10): ARID1A, ATM, ATR, BACH2, FAT1, KMT2D, MET, NF1, NTRK3, RET

Column: jitc-12-12-s001.pdf-14-NTRK3
Genes (12): ARID2, CDKN2A, CREBBP, CUX1, GLI1, KEAP1, LRRK2, MET, NAV3, PIK3CA, RELN, SMARCA4

Column: jitc-12-12-s001.pdf-14-NF1
Genes (9): CDKN2A, EGFR, EPPK1, KEAP1, KRAS, MUC16, NAV3, RB1, TP53

Column: jitc-12-12-s001.pdf-15-RET
Genes (13): ARID1A, ARID2, BRAF, FGFR3, FLT1, GRIN2A, KMT2C, KMT2D, MGA, NAV3, NTRK3, RBM10, RET

Column: jitc-12-12-s001.pdf-15-BRAF
Genes (10): APC, ATM, FAT1, KEAP1, KMT2D, KRAS, PAK5, PIK3CA, RB1, SMARCA4

Column: jitc-12-12-s001.pdf-16-GLI1
Genes (11): ARID2, EPPK1, FAT1, FGFR3, FLT1, KEAP1, LRRK2, MUC16, RB1, TLR4, ZFHX3

Column: jitc-12-12-s001.pdf-16-KMT2D
Genes (11): ATM, BRAF, GNAS, KMT2C, KMT2D, NF1, NTRK3, PAK5, ROS1, SETBP1, SMARCA4

Column: jitc-12-12-s001.pdf-17-BACH2
Genes (6): ATR, KMT2C, MET, NTRK3, PTPRT, TSHZ3

Column: jitc-12-12-s001.pdf-18-Unnamed_0
Genes (16): BCL6, CCND1, CDK4, EGFR, ETV5, FGF19, FGF4, MAP3K13, MCL1, MDM2, MYC, PIK3CA, PRKCI, RAC1, SOX2, TERT

Column: jitc-12-12-s001.pdf-18-Unnamed_2
Genes (16): BCL9, CCNE1, CRKL, EGFR, GNAS, KRAS, LYN, MCL1, MDM2, MET, MYC, PAK1, RAC1, RICTOR, RIT1, SOX2
